Gene lists read by software from the paper's tables and supplementary files (Rummagene). Names were converted to human gene symbols, whatever the organism studied; row order is not kept.

Genes (255): DYNLRB2, PPIL6, PECR, GDPD5, MYO7B, MFAP5, IL7R, ME1, PPM1E, UNC13A, BEX2, TOMM20L, TMEM134, NHERF4, GSG1, KIF21A, VWA3A, LIMA1, NOD2, CD1A, NEK3, TMOD2, SRCIN1, C5AR2, DYNLT2B, LRP8, ESCO2, ACOX2, COL11A2, MANF, GPR84, FABP9, AK8, PCED1B, AASS, RBP2, FCRL2, TSNARE1, LAYN, CPS1, PLK2, LIF, LILRB1, DHRS13, CPNE2, TGM3, LARGE1, IL18R1, MCM4, COL5A3, GJA5, RTN1, DDX43, ADAT2, PRR5L, MYPN, HSD11B1, PTPRN2, RAB36, FGFBP3, TUBA4A, MAP9, SLC7A11, PLCL1, ENDOD1, TEX101, NTN4, TDRKH, MLLT11, KLHL26, SLC12A8, ACOT6, MMP12, FCRLA, PCDHGC3, EMILIN1, MACF1, IKZF4, CCNB1IP1, ABCG2, LARP6, ACOT11, CXCL10, PLCB1, PTP4A3, POGLUT3, ARHGAP42, NUPR1, KRTAP5-9, UNC13C, ADAMTSL3, H1-2, ELOVL2, KCNA10, HMOX1, BAALC, TCAF2, PFKM, ALDH18A1, MYLK4, MPEG1, ZMAT5, CYB5R2, SLC35G1, NFIB, ADD2, CDC42EP4, EPS8L2, TAFA4, VWA5B2, MTMR11, PLIN4, SEMA5B, CXCR2, PHACTR1, SLC4A5, TMEM45A, SEMA4B, XXYLT1, ALDOC, RPAP1, H1-1, ORC1, LYNX1, SRD5A2, GPN3, BOP1, GBP1, SRPX2, CASZ1, SSTR2, ADAMTS15, TREM1, KIF17, PRSS36, COL23A1, KANK3, FAM43A, MATCAP1, OR2AE1, CUBN, FREM1, SYTL1, IL36B, XDH, PPFIA4, ZNF90, FAM216B, OASL, S100Z, POGLUT1, GSDMB, GCAT, SLC9A2, NIM1K, GALNT18, CRELD2, KYAT1, EFNA1, IGF2BP3, PTPRG, ZNF341, CD180, SNCAIP, OR6K2, VEPH1, PIWIL2, TGFBR3, MUSK, CYP7A1, SLC27A4, SNAI1, TPM2, LYPD5, PPM1K, CFAP263, RTL8A, CCDC102B, CDKL1, PAWR, ANGPT4, FOSB, ABCG1, INO80C, IL36RN, SCN9A, DNAJC30, WDR88, COLEC12, TNFRSF9, LAPTM4B, THNSL1, CGNL1, TMEM106A, TIPIN, SLC12A5, H1-0, TMEM216, CWH43, S1PR3, EDNRB, FBXO24, MORC4, FN3K, MUC12, CNGB1, SPTLC3, SCD5, H1-4, SLC22A16, ADAM32, TIPE3, FGF7, P2RX6, SUSD4, TCEA1, CLEC1A, CCDC167, TPGS1, ACP2, PLA2G4A, MYO7A, ATAD3B, SORCS1, CCNB3, EPHB2, MKNK2, CD5L, TRIM10, PIMREG, SERPINE2, GPC3, TAS2R46, EFR3B, RGS22, IL16, SYPL2, RND3, RHCG, KLF4, CASS4, ARHGEF28, GARIN4, STARD4, TTC39B, SLC35G5, CACNB3, BMP2, CLIC6, LINGO1, FLRT3, KCNIP1, FGF13, RSAD2, DNAJC5B
Column: 41598_2017_5566_MOESM3_ESM.xlsx-HSAneg_36_hpi-ID
Caption: was also augmented whereas HDAC11 expression was significantly decreased (see Supplementary Tables S1 and **S2**)  Table S2

Genes (376): CD209, CNGA1, ZNF560, AMER1, P2RY11, DCAF4L1, CMPK2, CALB1, PPM1K, KLF4, CEP55, KIF2C, CLIC6, CCL8, RASAL3, RND3, AURKB, ENDOG, FXYD7, H1-5, ANLN, BEGAIN, CCNE2, STAP1, CFB, SEMA6B, PIMREG, POGLUT1, MCM7, SLC40A1, VEPH1, SCN9A, MS4A6E, H3C7, PRSS23, FAM43A, ITGAD, SPATA18, SCUBE2, PZP, IFI35, ITGB7, JADE3, ALDH1A2, LGI2, SLC27A5, CLSPN, CCNA2, SPINT2, IRF4, MFAP5, IPCEF1, H2AX, H4C3, DOK5, OR6N2, BUB1B, JAKMIP2, NPHP1, YPEL4, HELLS, PBK, COL11A2, IFIT2, MYBL2, PTGFRN, OASL, GABRA4, TMEM38A, FCRLB, FILIP1L, APOBEC3D, SP110, PDZRN4, DDIT4L, PAX6, FANK1, TOP2A, ZBP1, HDGFL3, TFAP2E, HOXB6, ZP3, CYB5R2, ARHGEF28, RNF222, TESMIN, HMMR, SEMA5A, CDC6, IGF2BP3, KCNIP2, MVB12B, ZNF334, ARHGEF38, BICRA, F11, PDGFRL, GALNT8, DDX60, SERPING1, TNFSF13B, TNC, CFAP263, EPSTI1, IL36B, H3C11, C1S, TAP1, RIGI, FLG2, FOXO3B, OSMR, SPC24, TAP2, CD70, CD69, H3C3, HEY1, MYOT, PCLAF, CADM1, ISG15, WFIKKN2, CD79A, COL22A1, SLC25A48, FBXO6, KIF14, OR6K2, MTMR11, PRC1, RBP7, HLA-DOB, LAYN, TBX6, TRDMT1, GLDN, ADD2, CES4A, IFIT3, LGALS9C, IFI27, FDXR, H2BC26, FAM3B, IFIH1, PLSCR1, HERC6, TCF19, ITPRID1, ATXN7L2, HELZ2, IFIT5, KCNA10, MX1, ACTG1, COL13A1, PLEKHA4, LY6E, SHISA5, PIK3R3, PARP14, ABLIM1, IFITM2, PLCL1, TOR1B, HDX, SELENOP, ARFGEF3, CXCL10, TGFBI, KLHL13, PTX3, CYP19A1, EXO1, RDH12, LGALS3BP, OLFML2B, NOP16, OAS2, AIM2, SLIT3, CD1E, HOOK1, CRYBA1, H3C4, H3C2, IFNB1, SEMA3A, DCLK1, OR10AD1, IKZF4, PNPLA7, GCH1, ADGRF3, GRTP1, KCNS1, RGPD1, EPHX4, KIF11, PANX3, STAB1, RSAD2, CENPF, SLC3A1, SAMD9L, KIF4A, ASPM, TMIGD1, TRIM22, ADGRE1, MSC, H1-2, B9D2, IFI44, ISG20, CASQ1, ZNF367, SYTL2, EPHB2, CLEC6A, KRTCAP3, MSMO1, ZNF704, OAS3, MX2, TGM3, IL15RA, OR2AT4, EPGN, FMO1, CDKN1A, PSMB9, N4BP3, CFAP70, HBD, PTPRG, LTBP2, TNFRSF10C, CIT, SLC7A13, ANKRD24, POLQ, ESCO2, OAS1, OTOF, LILRB1, SPP1, KIFC1, PSD2, ZSCAN31, MDM2, PML, RNF213, MRO, AMH, XAF1, CDKN1C, PLK2, TNFSF10, RGSL1, ACTA2, SULF2, RAB39B, DSP, BST2, NDC80, TMEM232, CAVIN1, ENPP3, ABCA10, HYKK, IFITM3, BAALC, HNRNPLL, RTP4, AGRN, PARP9, ROBO3, DLGAP5, BIRC5, GRHL1, SACK1D, SQLE, SLC6A7, CENPU, GBP5, MTTP, DLEC1, BATF2, NT5DC2, ZNF763, NEK2, SV2A, HS3ST2, ITGB8, ARG1, ABCA5, VIT, MORN3, IFI44L, IRF7, FERMT2, STAT1, H2AC7, USP18, IDO1, CKS1B, SLC34A2, KIF20A, GBP4, EIF2AK2, SMTNL1, TNFSF15, FAM111B, PLXNA2, PDK2, APOBEC3A, HERC5, FAM216B, EDA2R, MYO1B, IFI6, IL21R, KITLG, TPD52L1, GREM1, PKIA, PLAAT4, GJA5, JUP, SORBS2, ADAMTS15, HESX1, H3C8, PLOD2, CCL22, MCM10, CLEC5A, ARC, TSPAN12, C1R, CXCL11, DGKI, ALCAM, YES1, KIF17, KIAA1958, NUF2, E2F2, TMEM8B, GBP1, ACSS3, FAIM2, PCSK6, SHROOM4, TEKT3, LAP3, FHIT, ACER2, DTX3L, SOX6, RTKN2, DHX58, CKAP2L, MND1, SGCB, LIME1, CENPK, FABP9, SERPINI1, SCG5, KANK3, PATL2, DTL
Column: 41598_2017_5566_MOESM3_ESM.xlsx-HSAneg_6_dpi-ID
Caption: was also augmented whereas HDAC11 expression was significantly decreased (see Supplementary Tables S1 and **S2**)  Table S2

Genes (2136): ALDH3B1, FXYD2, TIMM10, APOLD1, MYL5, NUAK1, CEBPA, HLA-DQB1, TGM1, PHACTR1, NUPR1, GRM2, CCP110, CACNB1, ASIC1, TCP11L1, TMEM176A, OBSL1, GTSF1, IFT56, AP4M1, HMCN1, CCNB2, THYN1, NEO1, CAMK1, ACACB, GNAT3, TMOD2, NFE2L2, ICAM3, CPNE2, SERPINI2, SCG2, SEL1L3, TREM2, PTPRM, TMEM178A, IER2, BIVM, ECI1, CPXM2, H3C3, IRF6, NHLRC3, COMT, LIPT2, PROS1, HVCN1, ZNF519, KIF22, ENDOV, XPOT, INPP1, ISCU, SLC29A3, GPATCH4, RFTN1, NEDD9, NPR3, CCDC138, TMEM74B, GNAI1, VIT, PTGFRN, OPN3, EIF2AK3, KLHL5, LILRB4, DNAJB13, CCDC92, HOMER1, TULP2, HADHB, TRIM55, RASSF2, ADGRD1, CLEC4E, ACTA2, SLC44A2, CHCHD4, ANO2, ADAMDEC1, MDC1, SPRED1, SLC36A3, RBM38, MCM8, RETREG2, ZNF367, APOBEC3F, SORL1, PELO, TMEM140, CREBL2, HMOX1, TTPAL, LY96, CEP290, ZNF546, TARS3, ITM2B, ACSF2, CPM, CHIT1, PTPRG, H4C13, ECT2, BRMS1L, ZNF157, TBCB, PLCXD2, KYAT1, PCMTD1, SGCG, CD72, MGAT1, MTARC1, ATAD3B, TSPAN6, DSE, RHOQ, ARHGAP11A, SYPL1, TMEM37, LGALSL, HCAR2, TCEA2, CD52, BOP1, TK2, ZSCAN20, ATXN3, HS3ST2, BTBD2, E2F7, NUP210L, PTGR3, TRMT9B, SHE, INKA1, TSHZ3, BTD, CTNNAL1, NUDT5, KLF4, LCA5L, SPOCD1, PRR11, TSPAN10, PCLAF, DPYSL3, FDXR, GPATCH11, HCFC1, TSPYL4, GNAL, CCNG2, DONSON, C5AR1, FAM111A, SLITRK4, PTGS1, POFUT3, NINJ2, MPND, RFC4, MMP15, SYNGR2, RPS6KA2, RGS13, ATP8B4, H2AC21, LIG1, ZRANB3, EIF4B, OTUD7B, COL7A1, ISOC1, CD226, TSC22D3, CDYL2, KNTC1, RTL8B, NUCB2, ADGRE3, TSPAN5, TUBB3, SPRY4, MASTL, MLLT6, B4GALT6, CRACD, LAMB3, SLC29A1, DHRS12, SYCP2L, DENND6A, PLK2, KCTD15, XDH, IGSF8, RPF2, HEY1, SPTA1, CMTM3, ZNF583, TIE1, DHRS3, TESPA1, INTU, CADM1, ACOT4, CACNA1A, CLSPN, ACOX2, SLC48A1, HIP1, SLC1A2, NCAPH2, SELENOP, SIPA1L1, GPR155, CDS2, PELI2, AGA, LIN9, MPHOSPH9, VAMP4, CENPA, TRAPPC6A, PRKN, TPRG1L, AARSD1, SLC25A23, TSPAN4, ZNF439, CCDC78, THBD, ITGA5, TACC2, SIPA1L2, GINS1, HEATR1, ZBTB46, NUDT7, NUAK2, RASSF4, H2AC13, GCLM, OVOL1, CCDC39, OTUD1, ASAP2, SKA3, SLFN13, FAM20A, GLB1L2, ICA1, SDC1, NWD2, FAT1, TPD52L1, AGBL3, WLS, MT1E, MIMS2, PCDHGC3, KIF14, NRP1, CD40, SLC6A12, H1-6, HOMEZ, HSD17B6, ZNF850, SLC8A2, SLC25A19, KCNIP1, H2BC18, SLC35F4, LYPD1, ZNF704, B3GNT5, PNPLA3, MAP4K1, EXD3, RARRES1, TRIM63, MYBBP1A, KLHDC9, H2BC21, JMY, HRNR, NEURL1B, FBXO33, RPL39L, TCF3, CARD11, H3C4, RRP12, AXIN2, TOMM34, H6PD, YPEL5, ZNF726, SLC10A1, TNFSF14, ENDOD1, KIF2C, RNF146, ANO5, ARRDC2, CAVIN1, ORC1, ADRB2, ERAP2, CYSLTR1, AIG1, DUSP8, PDCD4, IQCN, L3MBTL3, RAD51AP1, NINL, CAT, CDKL1, LRRCC1, CHIC1, EPB41L5, CTSD, APBB1IP, ZNF711, STMN1, SUFU, KLRG1, EMB, RRM1, MAMDC4, NT5DC1, GCH1, TCP11L2, MDGA1, ZCCHC24, CD5L, CLMN, NET1, ASF1B, SLC25A26, NCAPD3, B3GALT4, KLF7, CD300E, CDC25B, CXCL11, CENPN, STRIP2, ZBTB47, CBX7, FCGR1A, FHAD1, PDGFRA, TMEM39B, CISD2, TIGD7, MAFF, PFKM, PLCL2, SAMD13, KIAA1210, SLC4A5, ASPNAT, LMNA, RILPL1, GAS6, FKBP4, COX5A, SLC39A10, LARGE1, CYB5R4, TIMELESS, TUSC1, SLC31A2, PTPRN2, PDE6G, CEP78, OSBPL8, MOB3B, RPAP1, MORC4, FECH, SAE1, H3C8, F3, CTSB, KLHDC4, CYP4V2, GBP5, IFI30, ADAMTS6, PRKAR1A, PPA1, NUF2, DUSP16, TUFT1, PGAM2, ZNF385A, ACYP1, CCPG1, KDSR, LMNB2, DDB2, XKRX, PIMREG, DCAF4, GJB2, EMC9, BAG3, CLIP3, TLE1, TMEM97, POLA2, MAN1A1, COL5A2, GPD1, EPHA2, KCNE1, RAB31, BLOC1S3, CXCL5, FBXL4, PMFBP1, ITPR3, ECHDC3, TNFSF4, AMELX, IGIP, VWF, SEC14L1, KCNG1, TRPV4, H3C2, FAM117B, KIF3C, SPC24, TNFSF15, LYSMD2, PRUNE2, NUMBL, ASB13, AHNAK2, CD200R1, CCHCR1, COL6A1, F2, TNFRSF10A, SUSD3, MYH15, UTS2B, ANK3, ZBTB26, GLDN, PILRA, RHCG, LCNL1, PBLD, TBX19, SACK1G, PIK3IP1, GABARAP, GPR84, SGO1, TBC1D16, QSOX2, KALRN, WIPI1, TYMS, CCDC152, DNAJB4, TUBB4A, IVNS1ABP, CRELD2, BTF3L4, ST6GALNAC2, ABTB2, NIPSNAP2, ZNF165, TMEM130, ASRGL1, TGM2, TDP2, TNC, CDC42EP3, TLCD2, ANO4, UBE2T, RALGPS2, SCN8A, TBXAS1, MAST4, WDR76, MBLAC2, OSBPL6, ZNF497, UQCR11, PROCR, SKA1, POLQ, NECAP2, PRIM1, POP5, ENPP3, CALM3, CTSA, ALDH2, SCAMP4, GARIN4, SLC60A1, HNRNPH1, GMPPB, HELLS, PRAG1, PLIN4, CABP4, FCGR3B, ACAP2, SPTBN5, YPEL4, ERBB2, RUVBL1, SERPINE1, APOC1, CIMIP2A, CPO, SERPINB6, RAD54B, EDN1, CCDC18, CASS4, TDRKH, LIPN, LTA4H, DEXI, INPP5K, ZSCAN31, HSPA2, SLC16A5, NHLRC1, LIMA1, BIRC5, IDH3A, CCNF, FAM13B, HCAR3, GGTA1, NEMP1, ZNF93, POMC, GPR68, SCIN, RASGEF1A, AFMID, KCNF1, FCAR, NUDT17, GIMAP6, ANP32E, CELF6, INSYN2B, EME1, CYB5R2, PWWP2A, RBM11, QTGAL, DNMT3A, RAB38, SPTBN2, PLEKHA7, CDC45, SLC7A11, ARHGAP24, HAVCR1, MXRA7, MAML2, SASH1, FIGNL1, SHOX2, SIK3, DNASE1L3, ATP8B2, WDR54, TMTC2, IGF2BP2, HAUS5, NUDT15, HYAL3, SLC12A8, ENTPD7, NME8, CRYL1, PTPRE, SDF2L1, NANOS1, ACP3, LBH, SMPDL3A, NOCT, ABTB1, DDX39A, TULP4, PLBD1, DOT1L, GPER1, OAZ2, SQSTM1, ATAD3A, MEX3D, OXER1, SP4, MGAM, RASL11B, PRXL2B, TRIAP1, SORBS1, IDH1, MPO, HDAC9, RHOH, MAP4K2, PLCG2, CD99L2, CNNM3, FANCI, ZNF620, CSTF2, EXOSC7, DDX10, ACO1, POPDC3, SCLT1, PDE1B, IGLON5, RFC3, PRKD2, MLST8, ALOX5, TTF2, NEK7, SH3PXD2B, FOXN3, PP2D1, IL21R, H2AC16, NOXA1, CLEC9A, RNF187, RNF144B, CSNK2A1, ZNF441, DNAH6, GPX4, DROSHA, APBB1, TNS2, PCDHGB3, ZFP57, ZNF462, CXCL10, SLC36A1, CFAP184, RAB6D, BBS12, PLEK2, LSM11, NES, GLCCI1, YES1, CARNS1, TOM1L2, CA5B, KIF4A, ZNF778, GFPT1, SATB1, FBXL20, NHERF4, EPB41L3, SLC37A3, PHACTR4, CDCA8, GPR156, TMT1B, ITGB7, INHBA, NOTCH3, AURKB, ROBO2, IGF1R, BEND3, OR10AD1, S100A5, SEMA3D, SACK1D, HMGB2, NYNRIN, QPRT, H2AX, IRAK2, AKT3, SPATA12, CENPK, CYB5R1, STS, DESI2, CDCA5, SEC61A2, IFNB1, FBXO10, CBS, CLSTN3, VEPH1, YPEL3, LIPA, TDRD6, AHI1, VAT1L, PLXND1, RAB11FIP5, ENC1, MMACHC, MYH10, KIF15, CHTF18, FZD6, NPAS2, DPEP2, HMGCS2, GREB1, GGH, ASPHD1, MID1IP1, PKNOX1, PLA2G4A, CCDC150, PRSS22, B4GALT1, RAP2A, CCDC134, IL12RB2, FANK1, RORA, HNRNPM, KIAA0586, IKBIP, H2AZ2, FRMD3, MACROH2A2, FCHO1, CCT7, GPC1, ACOT6, METTL4, PATL2, DSCC1, PSTK, CIRSR, MMRN2, PRCP, CSF1R, ZNF554, GJA5, AGPS, TMIGD1, RRP15, RAB6B, B4GALT2, PLK4, DIXDC1, COL23A1, TAGAP, CCDC121, KDM4D, ARHGAP21, DIPK1A, PRKCB, FANCD2, ZSCAN16, PLK1, NR1H3, MEGF9, PTP4A3, AGPAT2, RDM1, MAT2B, SCN7A, MNDA, NOP2, DNAJC12, CFD, KCNH7, RFC2, GP6, STARD4, NOSTRIN, RFLNB, CKB, ZNF277, ANXA9, SLC6A16, APBA1, CCNQ, PAQR4, LRWD1, SATB2, DDX11, DGKA, FLT1, FAM216B, DCUN1D2, PIDD1, TMEM154, KLHDC8B, KNL1, ATAD5, NEIL3, ZWILCH, CTSF, SLC25A22, SLC51A, HAGHL, RHOB, CREG1, SPHK1, CIP2A, TBC1D2B, HIRIP3, MPZL3, CCR9, PCBD1, BDH2, SPINK8, KLHL24, HDAC11, G6PC3, PLEKHA6, CYGB, IL18R1, APC2, RAB17, ACVRL1, INHBE, DNA2, SULF2, TRIP13, SLC2A11, RAP1GAP2, BAMBI, SYN2, ATP10A, FPR2, CD70, SART1, VWA7, DNAH2, CKAP2, MACC1, MCM7, ZBBX, SNAI1, MLXIPL, MREG, EPS8L2, NR1D1, GADD45G, TLN2, ME1, ACP2, CALB1, CTTNBP2NL, COL5A3, BRCA2, CLPB, LRRC25, H4C3, CD37, CTIF, FAM162A, PXMP2, ZNF285, ATP6V0A1, HSPA5, ZNF695, ANLN, EPHX1, XRCC2, GATAD2B, ZMAT1, CYB5A, ARL6IP6, SCAMP5, SLC41A1, CCL3, HBEGF, TOR3A, SKA2, CENPF, TMEM131L, MASP1, RGS5, PLEKHG1, LARP6, TALDO1, ERI2, NPL, EXO1, H1-5, TMEM14A, CD163L1, ENTHD1, CEBPD, URB1, PHLDA1, POLH, PPARD, ACP5, MEPCE, CERS4, COL6A2, BEND5, GEM, RARG, DOC2A, CITED2, CEP83, C1RL, SLAMF8, MB21D2, OAS3, SLC35D2, TMEM107, MANF, JAML, KLF11, FANCG, CXCR2, NLN, ABCA6, IL10RA, PDE4DIP, CIT, RNASEH2A, DBF4B, ANOS1, PRNP, PHLDB1, CSRNP1, FMO1, SDC3, MACF1, HNRNPH3, NCAPD2, SLC1A7, HPGD, FOXM1, DNMT1, SYNGR1, CNKSR3, IRS2, CCDC167, TRAF3IP3, TGIF1, PCDH12, AMFR, INSM1, PCGF5, PDCD1LG2, SGTB, CD101, CCL22, FABP9, CTSO, ASCC3, LOXHD1, DAPL1, FOXD4L1, LRRC18, SERINC5, RSAD2, KIF20B, ZNF154, GABARAPL2, MFAP5, RAB32, KIFC1, BRD3, OSBPL1A, TMEM151A, FCGR2C, ADD3, TAS2R46, BRSK2, MND1, IL18BP, SLC26A11, SYNE2, H4C4, SOX12, H2AC12, SRGAP3, IQCK, APOBEC3D, SMG5, CA11, WDR90, CYTIP, SERINC1, TMTC4, NT5DC2, COQ8A, GPC4, EAF2, CA2, GPLD1, SLFN12L, DBP, AEN, IMMP2L, EGR2, OPRL1, FBN2, ULBP2, KLHL42, MS4A7, ZBTB42, HBP1, ATP8B1, IPCEF1, CTU2, FCHO2, SP110, ESR1, H3C11, CCDC106, AP3M2, ALKAL2, IL23A, MEX3B, FAP, MYO1A, SYT17, SRD5A3, ABCC4, ABCA3, PFAS, CNKSR2, GBE1, OR6K2, CAMK1D, CLEC7A, GEN1, ZNF90, KCNE3, FOSL1, PPP1R9A, SIRT5, CABLES1, RILPL2, ALDH5A1, PPP1R15A, LDHD, NECTIN4, CREB5, GSS, IL7R, CMTM8, CCDC34, DAW1, ABCC3, NCAM2, NUDT13, REPS2, PRRT3, BUB1B, LSR, HSF4, MID2, AQP5, GPNMB, ARMCX2, ANKRD23, AACS, GEMIN6, ZFYVE21, TMEM216, EPHB1, CENPI, TROAP, DGCR6, HRH1, TNFAIP2, ANKRD50, ACSL5, FANCB, ZNF521, H2AC17, STK26, SWT1, OXTR, HLCS, GNG2, DTYMK, NOA1, QKI, DLGAP5, CDC25C, GALNT18, IL1R1, HTR2A, IDS, SEMA7A, ZNF581, HEBP1, IPO4, CDC42EP5, NDRG1, CGAS, SLC16A14, TMEM45A, RIOK1, GLB1, NOD2, CKAP2L, RARA, GCA, TAF3, RUSC2, SIRPA, SLC22A15, TNNI2, CD93, PGM1, CLIP4, FBP2, DGKG, HLA-DRB5, NHLRC4, CXADR, DHODH, PDP1, KIF17, MPP7, TSPO2, APH1B, LAYN, FFAR2, ABHD5, SLC20A1, TTK, ZNF703, CAMK1G, SOX4, PPM1E, ANKRD35, THOP1, UCHL1, FERMT2, SCRIB, ACKR3, DDO, MKNK2, H3C7, PRR5L, COL22A1, TEX14, SPATA6, GALC, MCM10, SLC2A12, CCNA1, MYBL2, CYP4Z1, GCNT3, PRELID2, NRGN, IL17RA, GDF15, FTL, FUBP1, PDK4, PSMC3IP, NFE2L1, MAOA, TIPE3, TRANK1, DSC2, NEK11, NMT2, ARHGAP11B, MYORG, POLA1, CARMIL1, SLC9D1, GULP1, RUVBL2, E2F2, FKBP14, GPC3, ZC3H10, PIM1, IER5L, PPM1K, TRAIP, GCLC, ACOT11, AMIGO2, SLC24A3, GRK4, NFKBIZ, FAM43A, EIF4EBP1, TXNRD1, ZDHHC23, HGFAC, OR6N1, DTL, IL36RN, GPR146, CPEB1, COL15A1, PTCH2, ORC6, ATP6V1E2, TPX2, LMBRD1, THOC5, CYTL1, GINS4, DNAJC9, PRC1, MEF2C, UBIAD1, BICRAL, DNAJB5, RAB40B, TSPAN32, OXCT1, PTAFR, SAMD4A, CCL7, CCDC86, COMMD4, WDR62, GPX1, BEAN1, HASPIN, STAT5A, SPSB1, GPR157, TIMP4, DARS2, HSPA4L, RUMY1, CNOT6L, CDC14B, CD81, GJC1, CES4A, MAN2A1, TTC8, PCDHGB6, ECD, WEE1, FGL2, COL25A1, USP27X, ZNF582, ALOX5AP, MYCL, CUEDC1, PCMTD2, CTSS, PACC1, DEPTOR, ELOVL7, ISYNA1, RECQL4, RGS12, CD79B, DIAPH3, RTTN, NMNAT3, SPC25, ARHGEF10L, IL1A, FLACC1, ROBO3, SLC66A3, CFL2, CCNE1, SLC26A7, MLLT11, PLD1, SLC9A2, TOP2A, HMGN2, CHRNA2, HNRNPU, MTBP, VMA22, RCCD1, KAT6B, MDM2, PLCE1, CCDC74A, GSG1, FUCA1, ATP10B, SGPP2, TUBA4A, ALDH18A1, PBK, SLC35F2, PECR, GFOD1, RNPC3, PIWIL4, SNX24, RUMY4, CHAC2, AMPD3, PPFIBP1, MBOAT1, SV2A, SLC27A1, TRIM9, KCNMA1, S100A16, OASL, STAU2, ITPRIP, TJP1, IFT80, TTLL11, H2AC14, HMGB1, FKBP9, CD1A, BCAS3, OSCAR, COQ3, NFKBIA, NCAPG2, SLC22A4, FANCM, LILRA1, FLRT2, DIRAS1, CEP128, TGM3, ALDH1A1, ADORA1, RAB4A, ARL4C, ADAMTS15, PLEKHG7, MIB2, KLK4, ZNF576, HAMP, PPCDC, SYNGAP1, CPAMD8, MXI1, SLC24A4, MT1F, EGR3, MCM4, PLEKHG3, NCSTN, PKMYT1, CLVS1, GRB10, CDT1, SLC25A25, CKS1B, GTSE1, DHX58, SEPTIN4, SLC38A9, MINAR1, NDC80, SGO2, FZD8, ARHGAP6, ZFP37, H1-1, COL4A2, FBXO16, TNFRSF10C, CYP4X1, CLEC5A, XXYLT1, EXT1, CBX4, PAOX, HPRT1, EGFL6, RNASE4, APCDD1, TGFBI, ZNF878, STON2, CR1, EFNA1, DCLK2, SLC28A3, TFRC, NAALAD2, STXBP4, SIGLEC15, CEP152, LYPD5, CDKN3, NIPAL2, NUDT16L1, UBL3, TDRD3, MCF2L2, MFAP3L, MYBPC3, DCAF6, TPST2, POGLUT1, S100Z, FEN1, GAREM1, IL36B, KIF23, CAB39L, EGR1, CLIC6, ABLIM1, DEPDC1B, ADTRP, OLR1, CAVIN2, RINL, MYO7A, A1BG, RHOBTB1, TUBA1C, SPATA18, YPEL2, PGBD4, MAP1B, HSD11B1, ABHD11, NAP1L5, PCDHGA10, SH3YL1, POLR2H, CD180, OCIAD2, MAPDA, ZNF713, TSKU, CLIP2, ARHGEF5, CLDN15, LAT2, TIPIN, CDCA3, UTP20, PRKCQ, CDC25A, EIF2B3, PXDC1, TSPOAP1, TMEM106B, PLCD1, RAB42, CHML, LRRC28, PNPLA1, RAD51B, TONSL, C2CD3, CDKN2A, CWH43, CSPG4, GJB6, PHF19, PLA2G4C, PPM1M, DACT1, HTR6, GBP1, ALOX15B, MYO1G, TYMP, CCNB1, FBXO5, SERTAD2, GRIN3A, NUDT14, ADIPOR1, ANKMY1, MARCHF3, FARSB, ASGR1, CD59, ARL2, KPNA2, RPSA2, TMEM150A, DMGDH, APOE, PGBD1, LPCAT2, PRKDC, BCO2, LRR1, CLYBL, ZNF215, TMEM64, TMPO, MMP9, CENPM, S100A2, LSG1, MRPL52, SFPQ, ADORA3, DCLK1, AKAP6, BCL2L12, RAP2B, MSTN, ESPL1, FCGRT, LIF, NEK2, ADGRA3, RAB27A, ADD2, LZTFL1, WDR74, PLEKHO2, TAF4B, GMNN, H2BC9, KANK3, SYTL4, TRIM54, STX4, EIF4EBP2, CCR7, ESCO2, DLC1, ITGA4, MBOAT2, HES2, ARC, GALNS, RETREG1, VWA5B2, ADAM12, MRPL42, DUSP5, TINCR, HDDC3, CUX2, UNC93B1, IL1B, COLQ, MCL1, TMTC1, SASS6, FABP5, UBE2S, ADA, ZNF682, XRCC3, DNAJA4, CDKN1A, ATL1, H3C10, SERPING1, ADAT2, TENT5A, SLC2A5, H2BC15, CPAP, ABCG1, NOP58, RENBP, PGD, SCMH1, DCLRE1B, AKAP12, GLT1D1, GPRC5A, ALKBH7, SIGLEC5, ITGA7, MANSC4, RPA3, ABCG2, PMAIP1, BRIP1, KLHL21, DERL3, MCU, CCDC22, PTGDS, KIF20A, PAQR8, PIGR, TMEM86A, PADI2, OSBPL10, FAM89B, ARHGAP33, PTGES2, ALDH7A1, AGO4, SLC60A2, COCH, ASPM, SYPL2, SLC46A3, FHDC1, STRADB, CRISPLD1, CLEC12A, HACD4, RBFOX2, PFKFB3, EBNA1BP2, AQP3, VMO1, RRAD, ELOB, ZDHHC20, SHC4, CDK20, DNAI3, PPM1D, KRT18, PTPN21, HSPH1, ASAH1, DNAJB11, CES1, CENPU, TRMT13, LILRB1, TM7SF2, GGACT, CXCL8, KDR, SUMO3, ZCCHC14, CD84, SIRPB2, DSCAML1, BTBD8, HTR1F, SEMA3A, IQGAP3, SMAD1, PARPBP, H1-0, MPDZ, TMEM158, ARHGAP32, ITIH4, TMEM70, MARCHF2, GOLGA7B, DYNC2I2, UNC45B, PRDM15, SDHD, ZNF425, CRIM1, CD44, SLC40A1, CORO1B, PIWIL2, LGMN, TNFSF12, E2F8, CTDSP2, HS3ST1, ARHGEF28, EAF1, BEX4, CASKIN2, ZNRF1, KLF5, ZNF667, TUBA1B, STIL, SMC4, EXOSC5, PELP1, LAPTM4B, KIF11, TMEM71, UBE3D, H4C1, ATAD2, POGLUT3, TEAD3, GPN3, TOR1B, GRINA, VIPR1, ZNF502, MLLT3, IL1RAP, PKD1L1, P2RY12, ZDHHC19, DTWD2, SLC8B1, PRSS12, MS4A6E, GSTM4, RHPN1, PARP11, GNB5, BARD1, INCENP, HYAL2, TYROBP, HERC5, SLC4A11, RASSF3, HES1, ANPEP, SIGLEC10, CDCA2, ARRB1, RUMY2, GINS2, IL10, KLF13, VNN1, FBXO46, ZSCAN5A, PEPD, RFC5, DCTN3, PIM3, EZH2, NINJ1, TMEM176B, IL20RB, KRTCAP2, THBS1, SCN9A, KIF24, SH3BGRL2, RNF135, ZNF449, WFS1, CPA6, C1QL3, RPGRIP1L, PINK1, RNF125, DTNBP1, ADAM30, HMGB3, CLEC2D, GINS3, CAPG, PCK2, NDC1, CCN4, IFI27L1, PABIR2, FANCA, NLRC5, RNF180, CENPE, OR6K6, PIP5K1B, NEMP2, FTH1, TCF19, DPP4, PLEKHA5, EDA2R, PTK2B, UNC5B, KIF18A, BCL2L11, CLEC6A, SLC31A1, CTTNBP2, CDH13, SRD5A2, DGAT2, ARHGAP26, SRXN1, DHX37, CXCL2, GOSR2, MEFV, H2AC11, BMF, TELO2, DYNLT2B, SLC30A3, POLR3D, MSC, POC1A, UGT3A1, GUCY1B1, BLCAP, SEMA5A, PARVA, CCDC28B, ACSS2, PLXNA2, MYOM1, CEP72, HEXD, SLAMF6, CCNA2, MXD3, SPDL1, AQP6, DPH1, MTFR2, RPS13, SLFN5, NEK3, MYO7B, EHBP1, DDHD1, NAGK, NT5M, IL22RA2, H3C13, SLC6A4, DEF6, MYBL1, DDR1, OR52K2, FBXO15, NME1, HERPUD1, TAS2R43, IER3, LYAR, OLFML2B, ENO2, H2BC17, TMCC1, PPIL1, XKR3, ZNF480, PSRC1, TNFRSF10B, SERGEF, POLE2, ZNF391, ERCC6L, NHEJ1, CILK1, GPSM2, DSP, BORA, PYHIN1, CCDC61, HK3, C1S, RASAL3, LIMD2, RTN2, DCAF13, FYRD1, SETD6, SLC22A16, CTSK, AIF1, CTSZ, MYOZ1, MAGEF1, ZNF507, LOXL3, IL1RN, AP1S3, IL17RE, UBE2C, KCNJ5, SAPCD2, SDC2, GCHFR, BBS7, ZFPM2, TLR5, RNF44, HSF5, TRIM59, ATP6AP1, SLC35G6, CXCR5, ZNF334, SCD5, HINFP, PLAAT3, ZNF442, LMNB1, MCOLN1, CELSR1, MXD4, DOCK10, ZDHHC18, NUSAP1, ZNF433, LAMP1, FTCDNL1, DYNC2H1, BCCIP, ITGB3BP, KLF3, AMER1, TARBP1, MAN1B1, INO80C, FAM111B, TP53INP1, SOD2, MIA2, SECTM1, FCRLA, ZNF275, VPS37B, UNG, STAC3, TMEM141, MAP4K4, MYLK4, ABLIM3, PIF1, CLCN4, CST3, LENG9, NOL9, H2BC3, AK5, INPP5F, HNRNPA2B1, BLNK, APOBEC3B, GAB2, SVBP, TSPYL2, ETS1, RALA, PPIL6, JADE2, BCAT1, PPME1, VRK1, GDF9, ABHD4, THRSP, HTRA1, KDM8, TNFSF8, LRRC37A3, FOSB, MNS1, E2F1, ANGEL1, STING1, GLUL, CENPV, CSTA, CSF1, CLDN23, SMC2, ZNF343, DMD, TRIM66, H4C2, GAPT, KITLG, SNRPF, CENPW, TNNI1, IGFN1, CTBP2, PERP, FBXW4, MELK, ELOVL6, NME3, TACC3, REEP2, TK1, SLC16A7, HDX, GUCY1A2, CENPO, H2BC11, SELENOM, P2RX7, THBS3, TRPC1, MTMR11, PPM1L, LRATD2, FAM110B, CTSV, STARD10, ORM1, CENATAC, TYSND1, KBTBD11, GASK1B, PYCARD, H3C1, S1PR4, TRIM14, CENPP, MYO15B, CCDC146, MEI1, KLHL32, ZBTB44, HLX, LIPG, TRIM65, SAMD10, EGFL7, DNM3, CEP55, MAP2K3, CERCAM, GAS2L3, PRDM7, ERMAP, TMEM106C, H2BC14, LRRN3, POLD4, NOMO3, CYSLTR2, TTC24, BRCA1, PBXIP1, TGFBR3, CHAF1A, MAP2K6, TLR7, ANTXR2, TNFAIP3, POP1, LRP8, ACAP1, ABAT, SLC26A4, KIFC2, AVPI1, HMMR, TAMALIN, DPYS, STXBP5L, PCSK5, CKS2, SELL, MOSPD1, ZNF487, SLC6A7, HJURP, SDSL, ACVR2B, G0S2, HORMAD1, FOXP1, EPHB2, H4C6, MFGE8, ZNF254, CDKN1C, COX4I2, CDKN2C, POLG2, PKD2L2, AURKA, CCNDBP1, WDHD1, BLM, DHFR, H4C9, USP46, PGM2L1, ANGPTL2, ETS2, JAK2, IGHMBP2, TMEM217, ZWINT, TMSB10, SLC49A4, LYSMD1, GAS2L1, IRF5, IL1R2, HIPK2, UBE2E3, ARMC7, AP1S2, FCGR3A, CREG2, TUBD1, ZAR1L, CFAP58, FICD, RND3, SMC1A, HGSNAT, CDC6, H2AC4, CNRIP1, CCL5, ZNF697, CPS1, TLE5
Column: 41598_2017_5566_MOESM3_ESM.xlsx-HSApos_36_hpi-ID
Caption: was also augmented whereas HDAC11 expression was significantly decreased (see Supplementary Tables S1 and **S2**)  Table S2

Paper: PMC5507862 (part 1 of 4)
